Gene lists read by software from the paper's tables and supplementary files (Rummagene). Names were converted to human gene symbols, whatever the organism studied; row order is not kept.

Genes (12): CYP19A1, LRP2, KIF7, GSR, CTSD, NOG, ULK1, GSTM1, SERPINA1, MAN1B1, NGF, PTPN6
Column: 12885_2024_13315_MOESM1_ESM.xlsx-Supplement_Table_S3-Supplement_Table_S3_The_coefficient_values_for_12_genes

Genes (1495): NFE2L2, ACP5, SLC16A1, LRRC8A, ATP6V0A2, TIE1, COG4, KRT2, MAP2K4, PGM3, ERBB2, SLCO1B1, CPE, PPOX, CLDN5, VKORC1, SCG5, CD86, TH, NDRG1, RANBP2, NTF3, GPX4, CD274, SST, P2RX4, GAL, YWHAQ, ADA, CTNS, BRCA1, SLC7A11, EDN2, MMP1, SLC45A2, SCN5A, HTR3A, PTPN11, GHRL, SCT, PPP4C, GAS1, FOXO1, RAB7A, GAST, TMSB10, ABCC3, MB, COA6, MAOB, RORC, PAM, PROS1, HTT, CCND1, BIRC5, GRP, ADRA1A, APOA1, IL6, GABPA, CHI3L1, NOG, PRDX5, LDHA, NEXN, IREB2, SLC30A10, CTBP1, BAD, TOP2A, PPID, C3, COX15, SORD, MCL1, XRN2, B4GALT1, CLCN3, CCDC22, GPX2, CLDN4, CIITA, VPS35, MMP9, IGFBP7, TP73, APOH, MTHFR, CP, HSD17B10, ACTN1, NPHS1, ABCG1, MAT2A, TAC3, SLC26A2, EDN1, PHKG1, KCNE3, CR1, HRAS, HTRA1, ABCB6, HYOU1, IDH2, NQO2, ZBTB16, ARNT, SERPINF2, MTF1, S100B, TYMS, CFL1, ABCA1, COG2, CCR3, LTBP1, KAT2A, NEFL, PTGS1, S100A6, TLR4, VMA22, GRIN2B, MBTPS1, BTRC, RPS27A, SLC35A1, PIP5K1A, PSTPIP1, ZEB1, ALG2, CFI, TCN1, SCP2, BAK1, LRP2, CYC1, FGFR1, INSR, C9, ANPEP, PTGER4, DUSP4, MBD2, PSMB5, SERPINA3, GUSB, GPX1, ADCYAP1, CES1, CXCR1, TFAP2A, CCL5, GLMN, CD44, PTPRU, HSP90AA1, ATP2C1, C11orf65, OGG1, ATP6V1D, AQP3, COMT, CBX5, AZI2, MAP2K7, CTSL, COX10, SPARC, ECE1, DDOST, PRNP, ABCB7, CTLA4, LOXL4, ABCB4, ACAT1, SLC22A5, FKBP4, CCNB1, MMP7, IKBKG, TNFRSF11B, CLPB, ANXA6, BCL2L1, CCK, ALPL, ALOX12, EGR1, ACTB, CTSH, AR, PPIG, F3, IGFBP3, PTPN1, TFPI, GJB3, SERPINB1, CUL3, ERF, SOD2, FTH1, ACIN1, SLC4A4, CD4, PHLDA1, COX7C, ALOX5, CTH, LIPG, GNRH2, OXA1L, CYP19A1, GRIN2A, ACTC1, JUN, GRIN2D, SQSTM1, UBE2L3, P2RX2, STIP1, NAGLU, ULK2, SLC46A1, CANT1, MMUT, NDP, PLA2G7, CREB1, THPO, PTBP1, SLC6A1, COG6, NPY, EPHX1, SUMF1, YWHAB, SURF1, ATF2, GOT2, MTHFD1, ATL1, HNRNPH3, NOS3, NEIL2, HBB, HSPA5, TCN2, PKM, COX6B1, ALDH2, TG, ABL1, NISCH, SLC22A1, POLB, TSPO, COXFA4, COL7A1, PRKCB, MMP14, ALDH9A1, PPARG, PNKP, CASQ2, LOXL2, HNF1A, HMOX1, BLOC1S1, MIP, FCGR2A, PLA2G4A, GSN, BRCA2, MDK, CYP27B1, OGDH, MMP16, PIK3C3, IFNG, PMM2, MCAM, MYO5B, GUCA1A, KCNV2, MVP, ESRRA, LRPAP1, LOXL3, LBR, PDLIM5, CYBA, CD160, HIF1A, CA1, PON2, RHD, CFB, BBS4, KRT8, PI4KB, COL4A3, NGFR, EIF4E, GPC1, COL8A1, MGP, BAAT, ELANE, HADHB, FCGR1A, LYZ, COQ8A, PLAU, ADAM10, CUTC, BMP2, EGFR, MOXD1, ALK, GP1BA, CYSLTR1, SYT1, ALS2, COG5, SETX, LIF, PTPA, ASIC1, CDH1, KNG1, BHMT, TPO, MT1E, SDHD, PVALB, GSR, EZH2, CSF1, IDO1, GJB1, ITGBL1, TJP1, TPT1, CA2, EZR, GSTM1, SULT1A1, PRKAA2, IGFBP4, WASL, ALDH3A2, HP, SLC1A2, PROM1, CACNA1S, MT3, KRT1, CXCL9, MVK, CDK1, LPA, COQ4, PTPN3, PYY, VCP, COX5A, CTSG, GREM1, ENO1, TLR7, EIF2AK3, SORL1, H6PD, HRH2, IGFBP1, CYP3A5, MSX1, CDC42, CYCS, CAT, F2RL1, CD14, CD79A, TRIM22, STT3A, AP1M2, AQP2, NREP, MYC, DHFR, HNRNPH1, XK, MUS81, SLC1A3, NOC2L, SIK2, CDKN3, RBP4, CD36, SLC4A11, LY96, MELTF, APOA2, LMNB1, FBLN2, TRAF4, RNF4, CPQ, NR5A2, ITGB1, CAV1, CYP2E1, ASGR2, PAEP, CD28, PSEN1, PPIA, RXRA, EIF2S1, PARVA, CACNA1A, VPS35L, PTRH2, RAC1, BCS1L, FARSB, PLA2G6, SYNE1, SRD5A3, CXCR2, SCO1, CSRP1, GCG, ATF4, SLC15A1, COX8A, ASPA, CX3CL1, COQ2, SLC35A2, MITF, PRL, MAP2K2, UBE2N, UBE2C, MMP8, PLA2G1B, KCNQ1, ADH1B, CRYAB, FASLG, MSX2, ANXA4, DAO, FABP5, SNTA1, EPO, SIGLEC9, MGME1, HEPH, PLA2G2A, CUL5, TYMP, TLR9, KRT13, S100A12, COX16, GRINA, CNTF, ATP6V1A, FOLH1, CALB2, WT1, CUL1, MBD4, NFKB1, CASK, UBIAD1, PRND, NRP1, ADAMTS13, CTNNB1, STEAP2, COL1A1, TIMP1, ANXA1, SLC25A6, CD8A, SERPINF1, DHPS, SCAMP5, ADNP, CYP3A4, ULK1, THBS1, GSTM3, A2M, HRH1, ELAVL1, RYR1, ATXN3, CHMP2B, SHMT2, TGM3, SYNGAP1, CEACAM5, GRIN3A, DPM2, SP1, P4HB, SGK1, VDR, SFTPD, VHL, ZMPSTE24, ACHE, XRCC5, INPPL1, INTS5, SATB1, MAX, LPXN, LTF, PNOC, HDGF, HNRNPA2B1, AKR1C1, BCL2L11, TTR, COL2A1, PAK4, COPA, MPP1, SCD, C9orf72, LMNA, KRT7, GNE, ITGAV, SEC23B, MPP2, CHST6, BDNF, SLC26A4, IBSP, LBP, STXBP1, SLC51B, PNP, IL5, KAT6B, ADH1C, HRK, NTRK2, MSRA, REL, PCDH12, ARL2, IL17A, PTAFR, EDNRA, TMEM165, ALDH7A1, PPARGC1A, APBB1, PGAM1, WHRN, SNCAIP, FLT3, ADK, COX4I2, IDUA, NR1H4, IL7, SCARB1, SELPLG, DDC, SNAI1, ANK2, TNFRSF1A, SERPING1, CLEC4E, HBEGF, PON3, UGDH, HELLS, ALDH1A1, RIPK1, MET, DLAT, CIZ1, AOX1, SLC2A4, MFN2, ADRB3, CASP9, SNCA, CSF3, DPP4, IL1A, MBD6, AQP5, CCL26, AKT1, HSPB2, TFF1, TXN, XIAP, PGR, FGF13, CLU, IL13, SERPIND1, FOXO3, TFPT, ALDH18A1, PROCR, SOAT2, MME, SOCS3, SLC31A2, FASN, ESR1, LUM, IGF1, KCNJ5, COG1, ELK1, GPHN, EPS15, OGA, PML, ACO1, SELENOP, C5, BIRC3, GUCY2D, CALCR, PTEN, IL2RA, OXT, APLP2, CXCL1, ESR2, ZNF687, DCN, RXRB, SNAP29, S100A1, CD40LG, LOXL1, CYP1B1, TYRP1, TOP1, ATOX1, NTSR1, DPAGT1, DNM1L, SLC31A1, NAMPT, ALG9, SELP, CD209, VIPR1, GRPR, INTS2, CSPG4, COL10A1, AP5M1, GNAI1, CA3, SESN2, PPP1R8, SEPTIN7, DAXX, F5, EIF2AK2, SNCG, XDH, SSTR2, APBA1, SLC1A4, AFP, REG1A, PROC, SOD1, IDH1, CCNA2, IL10, AFG3L2, DCT, ALPG, COL8A2, PPP5C, MS4A1, CYP1A1, PTGER3, CSTA, CYBB, RASSF1, WDR45, SDHB, GRIN1, SERPINA6, SDC1, GRIA3, CHUK, SELL, CARD16, HSPB1, FURIN, VEGFA, GSTP1, AZGP1, SOX9, RETN, BLZF1, CNP, MAP2, CSNK2B, PIK3C2A, CTSK, APOD, CYB5R3, TKT, TONSL, C1QA, LRP1, RNASET2, EIF5A, PDIA3, RAF1, KCNJ10, PPP1R15A, MAN2A1, KRT18, PANK2, MPLKIP, PSME1, C1S, RYR2, MT1M, CDH2, FXN, SLCO1B3, PARP1, OPA1, CST3, ADCY10, ATP6AP1, PLEK, AFG2A, ATP13A2, SULT1E1, GBE1, GFAP, APPBP2, TWIST1, GPI, NAGA, ITGA4, PTCH1, SLC22A2, GRM3, TARDBP, SCNN1A, CTSB, TOP2B, KITLG, SLC25A37, COL5A1, APP, MDH1, POMC, AASS, RPLP2, DPM1, REN, PCSK7, JAK3, AP1B1, KRIT1, ATP6AP2, CYP2B6, CSTB, MTHFD1L, ANXA5, SRPK1, RRAS, STMN1, BMP1, PRDX3, NR1H2, RECK, SPTBN2, SCN3A, ALPI, NUP214, NLRP3, LTBP4, MSR1, AP1S2, SFPQ, COG7, ADI1, GNRH1, HDAC9, SCN4B, MFAP2, PTS, MAP1LC3A, COX4I1, LPL, TMPRSS6, RANBP1, CEL, PRDX6, AIF1, RNF19A, CTSD, GRHL2, UCP2, ALPP, MADCAM1, DAG1, HARS1, MMP2, GPX7, PRDX1, S100A13, HLA-A, TFAM, ENO2, MDH2, POGZ, BNIP3L, FTL, CCS, SKAP2, MPI, PCSK2, EIF6, IRF1, CD38, NME1, DRD2, BACE1, FOS, PSENEN, STEAP4, LEP, GGT1, ANG, TFDP1, CDK13, ABCG2, HMGB1, NFKB2, CXCR3, LEPR, G6PD, CALR, SRC, PLSCR1, APOE, ACP1, OCA2, LITAF, KAT2B, HGF, CYP2A6, GBF1, ADM, SLC3A2, GRIN3B, IL1B, SREBF2, CANX, FAAH, SELE, INTS3, PIGF, PGD, FABP1, NGF, MMP3, PRKN, TP53, CACNA1H, PIN1, MAPK1, ATP7A, DCTN4, PTGS2, FGF1, NRF1, NSD1, CCBE1, VDAC2, CASP8, OLR1, CCR5, ABCC1, TGFBI, GLUL, FAM107A, NUDT1, SCARF1, SLC11A1, ABCC2, PARK7, MAP1LC3B, AGL, CYP2C8, ASS1, AHSG, GJB4, GNAS, BECN1, DBH, SLC26A1, MRPL41, KCNE2, F12, TNF, HFE, HNMT, SRSF6, ADAM8, PYCR1, ABCC4, S100A8, AHR, HNRNPL, CASP1, HDC, FMO3, MAPK3, CRABP2, SERPINA1, PPARD, ISCU, SMAD4, XRCC1, NAIP, VWF, SCN4A, PGK1, STEAP3, AGTR1, SGCB, GLO1, ANXA3, BNIP3, GLUD1, RPRM, LIPE, ALG1, ELF3, PTGER1, TULP1, DFFB, GPLD1, AKR1C2, IKBKB, PAFAH1B1, MBD1, SMPD1, SPART, COX7B, ARG1, NCAM1, CAPN1, BCHE, KHDRBS3, ATG9A, POR, APLP1, GTF3A, VCAM1, M6PR, TDP2, GLRX, HPRT1, AGFG1, IDH3A, CLCN1, SLC12A2, CCR1, CTSA, PIK3CG, NEDD4, FLVCR1, BTK, F8, TRMU, LOX, CPOX, EFEMP1, FGR, SYP, LNPEP, SIGLEC10, TRPM2, NAT2, PNPLA3, WRN, ATP7B, PLTP, AMT, ADAM9, CTSE, TNFRSF1B, S100A5, PRDX2, GCGR, SUCLG1, RELA, PXN, SCN8A, MMACHC, NUP98, BIRC2, SKP1, AS3MT, GPAM, PTGER2, DNM1, KRR1, AKAP9, GOT1, KIF1C, LTBP3, F10, KDR, FH, KRT19, CDKN1A, CXCL8, NPPA, KRT10, MT1G, CYP2C9, CCL4, HMGCR, XPO1, GGCX, SCARB2, APOB, SSR4, ACTN3, SUCLA2, GSS, PSEN2, RELB, PITRM1, CXCL12, PDGFA, IGF2BP3, GSTO2, PTGIS, IL1RN, PCNA, TUBB4A, CYBRD1, CASP7, IMMT, STT3B, TERT, POU2F1, S100A7, CUL4B, IGLL1, PTX3, MTTP, PSMD6, BMP6, FGF2, LAP3, MAP2K1, SLPI, DCTN1, KCNK9, NPR1, ATF6, SYK, DROSHA, RFX5, SDHA, CXCR4, HIF1AN, TRPC6, ILF2, LACTB, APOC2, GTF2B, TMPO, ICAM1, DNMT1, IL18, GCH1, TALDO1, INTS4, COL4A4, GPX3, ESD, FLOT1, PRKACA, TIMP3, CAND1, CYB5A, MAOA, UQCRFS1, PPIF, FBN1, SLC39A14, CMA1, CYP2D6, S100A2, DYRK1B, DUSP1, RAG1, EHMT2, PEBP1, FUS, CD40, MUC1, C19orf12, CLEC7A, GJA1, SLC11A2, BAX, MDM2, ABCD1, GLRB, SLC24A3, PIK3CA, SLC8A1, ADAM17, SLC25A4, TIMP4, LDHB, RPS2, FAH, AQP1, PTPN6, TXN2, SLC25A20, ABCB1, CFTR, GRIN2C, CRMP1, IL1R1, COMMD1, GART, RSU1, NMT1, F2R, KLK3, SHBG, CBLIF, CUL7, CAVIN1, ADAMTSL1, SFTPB, FTSJ1, SCNN1G, SETD2, MID1, SLC2A1, C1QC, VIP, NALCN, RARB, PPBP, SPP1, ECHS1, PIK3R1, TNFSF10, ALAS1, AOC3, TGFB3, COX17, KIFC1, SERPINE1, RNASE1, PECAM1, PNPLA6, STAT3, NEU1, GOLM1, KCNJ2, ARF1, AMACR, EEF1A1, APC, GLRX3, MT1H, AHCY, KIF1B, ITGB1BP1, SETDB1, FABP4, CCR6, CACNA1C, SNCB, SRSF1, SCNN1B, NCBP2, ADPRH, RBX1, PPP3CA, PRKD1, SPG7, SUOX, FBLN5, GHR, MAPT, C1QBP, TACR1, CDKN2A, PCBP1, LCAT, JAK2, GADD45A, OAS1, ATP5F1D, CSF2, XAF1, GCLC, GLS, INTS6, AGT, THBD, E2F1, SATB2, PENK, COL1A2, FLNA, PEX6, PRKCG, STAT1, STEAP1, C4BPA, PSMB4, COL14A1, BCL2, RUNX2, GARS1, P2RX7, LACC1, SI, COMMD4, ATP5F1B, ALB, FAS, SOD3, EPAS1, SF3A2, MAPK9, IGFBP2, CDKN1B, PDP1, SNX27, BLVRB, CUL4A, TUBB, XRCC6, RNF7, CS, DNASE1, TMSB4X, PRKCH, DIO3, CLEC4D, DHDH, AKR1A1, ANKRD9, NTRK1, LGALS3BP, SREBF1, HSPD1, SPHK1, SLC17A5, MAPK8, GPR65, CFH, LIPC, B2M, HK2, EGLN2, NOS1, CEP104, FDPS, HPR, RBM8A, CITED2, HSF1, CCL2, MPO, ACE, OVOL2, SERPINC1, HOXA10, HNF4A, SMOX, KRAS, PON1, TCIRG1, GNAZ, SLC39A4, HAMP, PHPT1, GAP43, CTRL, ATP6V0C, AKR1B1, PRDM2, NFE2L1, ST3GAL4, SLC5A1, SLC39A8, LYAR, F2, MT2A, AGER, GABBR1, DLD, MLC1, TFRC, HMOX2, NT5E, LTA4H, SLC35C1, TIMP2, CASP3, LCT, SLC6A3, ACYP2, ATM, SLC39A1, UTS2, DDIT3, GATA5, CBS, GLDC, TFR2, LAMP1, CDC45, KCNE1, IDE, PTMA, EHD2, SEPSECS, FDFT1, NOS2, TLR2, NFKBIA, CD47, PTGES3, AVEN, FGA, USP22, DTNBP1, ATP8B1, ENOX2, MLH1, SELENBP1, GSK3B, APEX1, NCAPH2, KCNH2, FABP2, MTR, PIK3CB, AIFM1, VIM, MC1R, CUL2, CCDC93, PDGFB, ITGB4, PLAUR, HPX, AP1G1, FECH, NTRK3, NNMT, RPS6KA1, OSM, NFKBIB, H1-4, ITGB3, ALAD, SLC40A1, RXRG, MAN1B1, STS, LAMP2, ADARB1, FN1, INTS7, SC5D, CETP, KRT12, KCNN2, PGM1, LAMB1, AOC1, HPGD, CLDN3, NPC1, CPT2, MAP3K14, MAPK14, GLI1, GAPDH, EPHB2, DNAH8, FLOT2, GPC3, PINK1, KIF7, ACY1, CD34, ITGB2, EFEMP2, RGN, HSPA14, NMNAT1, MT1X, DIABLO, S100A4, TGFB1, MSH2, LYVE1, ELOC, AUH, PPARA, EGF, VPS13A, AP1S1, HSP90B1, BRAF, ROCK1, CLIC1, SLC33A1, ALAS2, GPT, SOAT1, TF, PLAT, NQO1, HSPA4, FKBP1A, ODC1, LGALS1, SLC25A3, ABCC6, CHKA, VRK2, ITGAM, MBP, EYS, OAZ1, LDLR, UFD1, AKAP1, TIMM8A, RAB5A, GAD1, SHMT1, CCN2, ELN, ETFDH, COASY, TK1, PLOD1, CDH11, IGF2R, NR1I2, TAC1, PYM1, FOXO4, SLC6A4, HSP90AB1, PTPRC, KCNN4, MAP3K5, HINT1
Column: 12885_2024_13315_MOESM4_ESM.xlsx-Supplement_Table_S2-Supplement_Table_S4_1495_CRGs_were_retrieved_from_the_GeneCards_database

Paper: PMC11656869
